Paper: PMC11947124 (part 4 of 6)
Gene lists read by software from the paper's tables and supplementary files (Rummagene). Names were converted to human gene symbols, whatever the organism studied; row order is not kept.

Column: 41419_2025_7562_MOESM1_ESM.docx-193-ENSG00000230638
Genes (29): ALKBH7, BRMS1L, DELE1, EAPP, FAM131A, FAM204A, FOXO3, GCLC, H2BC3, HNRNPUL2, HSD17B11, HSPG2, LRRC25, MEGF11, PAOX, PCK2, PLAGL1, PSORS1C1, SARS1, SART3, SESTD1, TAF1A, TMEM203, TMEM25, TSC22D4, TTC14, UFM1, WASHC5, ZMYM3

Column: 41419_2025_7562_MOESM1_ESM.docx-193-RP11-486B10_4
Genes (26): ALKBH7, BRMS1L, DELE1, EAPP, FAM204A, FOXO3, GCLC, H2BC3, HNRNPUL2, HSD17B11, HSPG2, MEGF11, PAOX, PCK2, PLAGL1, PSORS1C1, SART3, SESTD1, TAF1A, TMEM203, TMEM25, TSC22D4, TTC14, UFM1, WASHC5, ZMYM3

Column: 41419_2025_7562_MOESM1_ESM.docx-194-ENSG00000131931
Genes (30): ALYREF, APOA2, ATP1B1, C19orf33, CCAR1, DENND3, DPH7, ETFBKMT, FCGR3A, GBA1, GDF1, H2AZ2, IL10RA, KLHL11, MAP1B, MAPKAP1, MSL3, MST1, NDUFAF7, PCOLCE2, PPIG, PPP1R11, RAB2A, RABL2B, SAFB, SAPCD2, THAP3, TNPO1, VASN, ZNF451

Column: 41419_2025_7562_MOESM1_ESM.docx-194-THAP1
Genes (30): ALYREF, APOA2, ATP1B1, C19orf33, CCAR1, DENND3, DPH7, ETFBKMT, FCGR3A, GBA1, GDF1, H2AZ2, IL10RA, KLHL11, MAP1B, MAPKAP1, MSL3, MST1, NDUFAF7, PCOLCE2, PPIG, PPP1R11, RAB2A, RABL2B, SAFB, SAPCD2, SOD2, TNPO1, VASN, ZNF451

Column: 41419_2025_7562_MOESM1_ESM.docx-195-ENSG00000105379; 41419_2025_7562_MOESM1_ESM.docx-195-ETFB
Genes (30): ABTB2, C1QTNF12, CHIT1, CXXC5, DEDD2, DNAJC9, EEF2KMT, EIF4EBP2, EXOC5, FDXACB1, GCAT, GOPC, GSTA5, H2AC12, HFM1, HSPB1, IL12B, IZUMO1, LMTK3, NEK9, PLEKHH1, PMM2, RIMOC1, SBNO1, SLC49A3, SPIN2B, TIMELESS, XPR1, ZNF611, ZNF689

Column: 41419_2025_7562_MOESM1_ESM.docx-196-ENSG00000198870; 41419_2025_7562_MOESM1_ESM.docx-196-STKLD1
Genes (30): ACADM, CASP6, CCDC61, DNAJB12, DSTYK, ETV1, FECH, GALNT1, GARIN5A, GNA15, GPR108, GRIK4, H1-6, INPP5D, NEURL3, NRBF2, PDSS2, PPP1R10, RAB3GAP2, RALGAPB, RND2, RPL7L1, SETD6, SKIL, TAF3, TFEB, TMEM221, UCN, WDR13, ZBTB44

Column: 41419_2025_7562_MOESM1_ESM.docx-197-ENSG00000153048
Genes (32): AK2, ALG3, ANKRD49, APBB1, ARPC2, ATG16L2, ATP1A1, CCN1, CKM, DPH6, EIF2A, GLMN, GNA13, GPATCH8, HAUS2, HMG20A, IFT70B, KLC4, LHX9, MRO, OCIAD2, POP1, PTPN6, RTL10, SDHAF2, SEC24C, SF3A2, SH2D5, SMDT1, SYNGR1, TMED6, TSPO2

Column: 41419_2025_7562_MOESM1_ESM.docx-197-CARHSP1
Genes (30): AK2, ALG3, ANKRD49, APBB1, ARPC2, ATG16L2, ATP1A1, CCN1, CKM, DPH6, EIF2A, GNA13, GPATCH8, HAUS2, HMG20A, KLC4, LHX9, MRO, OCIAD2, POP1, PTPN6, RTL10, SDHAF2, SEC24C, SF3A2, SH2D5, SMDT1, SYNGR1, TMED6, TSPO2

Column: 41419_2025_7562_MOESM1_ESM.docx-198-ENSG00000252622
Genes (32): ADPRHL1, ANK1, DHRS11, DYNC1I2, ELOA, FIG4, FOLR3, GLB1L, GLUL, ITGB3, KIF16B, KNOP1, LRRC8A, MAP4K2, MBD3, MBLAC2, MDP1, MED1, MMP25, MTURN, NTSR1, PDE1B, PICK1, RPS26, RSKR, SEMA4A, SYNRG, TAF1D, TBC1D2B, TPRA1, WIPI1, ZNF641

Column: 41419_2025_7562_MOESM1_ESM.docx-198-RNU6-881P
Genes (33): ADPRHL1, ANK1, DHRS11, DYNC1I2, ELOA, FIG4, FOLR3, GLB1L, GLUL, ITGB3, KIF16B, KNOP1, LRRC8A, MAP4K2, MBD3, MBLAC2, MDP1, MED1, MMP25, MTURN, NTSR1, PDE1B, PICK1, ROPN1L, RPS26, RSKR, SEMA4A, SYNRG, TAF1D, TBC1D2B, TPRA1, WIPI1, ZNF641

Column: 41419_2025_7562_MOESM1_ESM.docx-199-ENSG00000265112
Genes (35): C15orf40, CLUH, CXCL1, CYSTM1, EFNB2, ETAA1, FABP5, FBXL17, GJB7, H1-0, HOMER3, IL1B, LCN12, LGALS8, MRPS6, PDCD10, PIMREG, POLD2, PPP4R2, RAVER1, SCFD1, SEPHS1, SPOP, STX8, TK1, TRIM26, TYMS, UNC13D, WDR27, ZFAND2B, ZFR, ZNF276, ZNF684, ZNF77, ZSCAN12

Column: 41419_2025_7562_MOESM1_ESM.docx-199-MIR3153
Genes (34): C15orf40, CLUH, CXCL1, CYSTM1, EFNB2, ETAA1, FABP5, FBXL17, GJB7, H1-0, HOMER3, IL1B, LCN12, LGALS8, MRPS6, PDCD10, PIMREG, POLD2, PPP4R2, RAVER1, SCFD1, SEPHS1, STX8, TK1, TRIM26, TYMS, UNC13D, WDR27, ZFAND2B, ZFR, ZNF276, ZNF684, ZNF77, ZSCAN12

Column: 41419_2025_7562_MOESM1_ESM.docx-200-ENSG00000261135
Genes (32): ACSL6, ARHGEF17, ARL14EP, ARMH3, C16orf46, C6orf52, COL26A1, COPS6, CRYZ, CYCS, FOCAD, FRA10AC1, GNAZ, H3-3A, INTS11, MTFR2, MZB1, NANP, NCOR1, NOL11, PACS2, PPIL2, RILPL2, SCRN2, SFRP5, SIDT1, SRR, STX1A, TRIP4, USF3, ZFTA, ZNF671

Column: 41419_2025_7562_MOESM1_ESM.docx-200-RP4-798A10_7
Genes (31): ACSL6, ARHGEF17, ARL14EP, ARMH3, C16orf46, C6orf52, COL26A1, CRYZ, CYCS, FOCAD, FRA10AC1, GNAZ, H3-3A, INTS11, MTFR2, MZB1, NANP, NCOR1, NOL11, PACS2, PPIL2, RILPL2, SCRN2, SFRP5, SIDT1, SRR, STX1A, TRIP4, USF3, ZFTA, ZNF671

Column: 41419_2025_7562_MOESM1_ESM.docx-201-ENSG00000167930
Genes (27): ABHD11, AJM1, BCL7C, CAPN10, COG1, COPS3, EPS8, EXOC2, GOLGA3, H1-1, HAUS4, ITM2A, LAS1L, LRP5, MAPK8IP1, MXD1, NABP2, PGF, PLEKHB1, RAD9B, SOCS2, SSH2, SYNGAP1, TMEM190, TTC31, WSB2, ZNF101

Column: 41419_2025_7562_MOESM1_ESM.docx-201-ITFG3
Genes (26): ABHD11, AJM1, BCL7C, CAPN10, COG1, COPS3, EPS8, EXOC2, GOLGA3, HAUS4, ITM2A, LAS1L, LRP5, MAPK8IP1, MXD1, NABP2, PGF, PLEKHB1, RAD9B, SOCS2, SSH2, SYNGAP1, TMEM190, TTC31, WSB2, ZNF101

Column: 41419_2025_7562_MOESM1_ESM.docx-202-ENSG00000126709
Genes (34): ABI2, AHNAK, ATG7, BMP8B, C8orf88, CDC7, CDV3, DCP2, DHX33, FES, GGCX, GPR84, IL10, LCN6, MEMO1, METTL21A, MOGAT3, NUP205, OR10AD1, PBLD, PDE2A, PGBD2, PPME1, PSMD12, PTP4A3, RASGRF1, RPL27, SH2D3A, SOS1, TAL2, TPRG1L, TRAF4, ULK4, YJU2B

Column: 41419_2025_7562_MOESM1_ESM.docx-202-IFI6
Genes (33): ABI2, AHNAK, ATG7, BMP8B, C8orf88, CDC7, CDV3, DCP2, DHX33, FES, GGCX, GPR84, IL10, LCN6, MEMO1, METTL21A, MOGAT3, NUP205, OR10AD1, PBLD, PDE2A, PGBD2, PSMD12, PTP4A3, RASGRF1, RPL27, SH2D3A, SOS1, TAL2, TPRG1L, TRAF4, ULK4, YJU2B

Column: 41419_2025_7562_MOESM1_ESM.docx-203-ENSG00000197102; 41419_2025_7562_MOESM1_ESM.docx-203-DYNC1H1
Genes (35): AGRN, BAZ1A, CHKB, COA6, CRACR2B, DDR1, GFM1, HDDC2, ITGB5, KATNAL1, LONP1, MAGOHB, MLH1, MTCH1, NR6A1, NUFIP1, PABPC1L, PGBD4, PHF2, PPAT, RPL39L, SIRT1, SLC39A1, SLC39A8, SNX12, SUN3, SYDE2, TRIR, TTBK1, UBE2V2, UNC13B, USE1, UTP20, VPS26C, ZNF337

Column: 41419_2025_7562_MOESM1_ESM.docx-204-ENSG00000077232
Genes (32): ABCB6, ACTR5, AMHR2, CD276, CPNE3, CRLS1, DEMA1, DGAT2, DNAJC12, EIF2AK4, EIF4H, ENDOG, FAM20B, FBXO9, ICAM1, KCNN1, KDM5B, MEAF6, MED20, PTCRA, SERBP1, SKIC8, SLC2A9, SPDYE5, STIL, STT3B, TENT5C, TEX14, TUT7, VPS37D, ZNF148, ZNF283

Column: 41419_2025_7562_MOESM1_ESM.docx-204-DNAJC10
Genes (31): ABCB6, ACTR5, AMHR2, CD276, CRLS1, DEMA1, DGAT2, DNAJC12, EIF2AK4, EIF4H, ENDOG, FAM20B, FBXO9, ICAM1, KCNN1, KDM5B, MEAF6, MED20, PTCRA, SERBP1, SKIC8, SLC2A9, SPDYE5, STIL, STT3B, TENT5C, TEX14, TUT7, VPS37D, ZNF148, ZNF283

Column: 41419_2025_7562_MOESM1_ESM.docx-205-ENSG00000142507
Genes (31): AKAP8L, ATAT1, BRD3OS, BRK1, CXADR, DBT, DECR2, FAAP24, FHL2, H2AC21, LIPT2, MOSPD2, NEMP2, NHSL3, PHF13, PPP4R1, PRDM15, PRKX, PTPRCAP, PUS1, RASSF5, RSPH9, SSR3, TCOF1, TMEM33, TMEM50A, TMEM94, TTC9B, TTLL4, ZNF627, ZNF638

Column: 41419_2025_7562_MOESM1_ESM.docx-205-PSMB6
Genes (30): AKAP8L, ATAT1, BRD3OS, BRK1, CXADR, DBT, DECR2, FAAP24, FHL2, H2AC21, LIPT2, MOSPD2, NEMP2, NHSL3, PHF13, PRDM15, PRKX, PTPRCAP, PUS1, RASSF5, RSPH9, SSR3, TCOF1, TMEM33, TMEM50A, TMEM94, TTC9B, TTLL4, ZNF627, ZNF638

Column: 41419_2025_7562_MOESM1_ESM.docx-206-ENSG00000124615; 41419_2025_7562_MOESM1_ESM.docx-206-MOCS1
Genes (32): ABHD15, ACR, ATP6V0C, CA4, CCZ1, CD7, COPS2, EPB41, FOSL1, FTO, GINS3, HMGB1, ICMT, KDM4D, KLHL7, MVD, NDUFA10, PAXIP1, PCIF1, PTPRS, PUS10, RNF151, ROMO1, RPAP1, RPS6KB1, SEMA4F, STXBP1, SYCE3, TIA1, TMC4, WFIKKN1, ZC3HAV1L

Column: 41419_2025_7562_MOESM1_ESM.docx-207-ENSG00000204624
Genes (30): ATP6V1G1, CACUL1, CCNYL1, DQX1, FLT3LG, GNB3, GSTK1, INTS6, MAML1, MDN1, NAT14, NDUFS5, NR1H2, OAZ2, PCNA, POFUT2, PPP2R1B, PRKDC, RSAD1, SNRNP48, STAMBP, STIP1, STK32B, SUPV3L1, TNFRSF19, VIPAS39, ZDHHC8, ZNF324B, ZNF513, ZNRD2

Column: 41419_2025_7562_MOESM1_ESM.docx-207-PTCHD2
Genes (31): ATP6V1G1, C2orf81, CACUL1, CCNYL1, DQX1, FLT3LG, GNB3, GSTK1, INTS6, MAML1, MDN1, NAT14, NDUFS5, NR1H2, OAZ2, PCNA, POFUT2, PRKDC, RSAD1, SNRNP48, STAMBP, STIP1, STK32B, SUPV3L1, TBCE, TNFRSF19, VIPAS39, ZDHHC8, ZNF324B, ZNF513, ZNRD2

Column: 41419_2025_7562_MOESM1_ESM.docx-208-ENSG00000131368
Genes (35): ADAMTS6, ALKBH8, ANKRD33B, ATOSB, CCNL2, CLCC1, CLK2, CNOT8, DCPH1, DNAJC6, DUS4L, FSD1L, FXYD3, GALR2, KIF3B, LCP1, MAP7, MARCHF10, MMAB, MRPL39, NCOA5, NDUFB6, OSBPL9, PALM3, POLR3F, RPN1, RWDD3, SCFD2, SESN1, THADA, TMEM217, TRAM2, TTC23L, ZMYM4, ZSCAN5A

Column: 41419_2025_7562_MOESM1_ESM.docx-208-MRPS25
Genes (34): ADAMTS6, ALKBH8, ANKRD33B, ATOSB, CCNL2, CLCC1, CLK2, CNOT8, DCPH1, DNAJC6, DUS4L, FSD1L, FXYD3, GALR2, KIF3B, LCP1, MAP7, MMAB, MRPL39, NCOA5, NDUFB6, OSBPL9, PALM3, POLR3F, RPN1, RWDD3, SCFD2, SESN1, THADA, TMEM217, TRAM2, TTC23L, ZMYM4, ZSCAN5A

Column: 41419_2025_7562_MOESM1_ESM.docx-209-ENSG00000163558; 41419_2025_7562_MOESM1_ESM.docx-209-PRKCI
Genes (36): AKR1B1, ALKBH1, APC, ARHGAP9, BRD2, CEP295, DAPK1, DLK2, EFCAB5, FAM117A, FBXO45, FUCA1, GAL3ST3, GALNTL5, GFY, GTF3C2, KBTBD3, KRTDAP, LMNB1, MRPL57, NUP214, OPTC, PDE3B, PGS1, RAB33B, RHOT1, SLC25A12, SLC35E4, SNX25, TAFA2, TMED2, TXNL4B, UBXN10, VWA1, WBP4, YPEL2

Column: 41419_2025_7562_MOESM1_ESM.docx-210-ENSG00000204950
Genes (33): AKT2, BID, C14orf93, CALD1, COX5B, DEPDC7, FADS3, FNDC10, FXYD5, GK5, IL34, LTAP1, LYRM4, MBNL1, MTPAP, NAT1, OR7C1, P3H4, PLOD3, PPL, PRPSAP1, PRR5-ARHGAP8, PSMB2, RASA1, RBAK-RBAKDN, RBL2, RBPJL, SDSL, SIGLEC10, STX16, TMEM170B, TOR3A, YIF1A

Column: 41419_2025_7562_MOESM1_ESM.docx-210-LRRC10B
Genes (32): AKT2, BID, C14orf93, CALD1, COX5B, DEPDC7, FADS3, FNDC10, FXYD5, GK5, IL34, LTAP1, LYRM4, MBNL1, MTPAP, NAT1, OR7C1, P3H4, PLOD3, PPL, PRPSAP1, PRR5-ARHGAP8, PSMB2, RASA1, RBAK-RBAKDN, RBL2, RBPJL, SDSL, SIGLEC10, STX16, TMEM170B, TOR3A

Column: 41419_2025_7562_MOESM1_ESM.docx-211-ENSG00000258908
Genes (29): BAZ2A, BLOC1S5, CETP, CLEC3B, CNTD1, DTNB, ERCC2, EXD2, FIMP1, GPR152, GRM8, HPCAL1, KBTBD7, PAX8, PRDM10, PSMD5, R3HDM1, RBBP8, RFFL, SMARCAD1, SUCNR1, TAF12, TRRAP, UBE2W, ZC3H7B, ZFP14, ZNF221, ZNF385C, ZNF518A

Column: 41419_2025_7562_MOESM1_ESM.docx-211-RP11-203M5_8
Genes (29): BAZ2A, BLOC1S5, CETP, CLEC3B, CNTD1, DTNB, ERCC2, EXD2, FIMP1, GRM8, H2AC19, HPCAL1, KBTBD7, PAX8, PRDM10, PSMD5, R3HDM1, RBBP8, RFFL, SMARCAD1, SUCNR1, TAF12, TRRAP, UBE2W, ZC3H7B, ZFP14, ZNF221, ZNF385C, ZNF518A

Column: 41419_2025_7562_MOESM1_ESM.docx-212-ENSG00000168803
Genes (31): ABI1, C15orf62, CA9, CASK, E2F4, FAM78A, FMO4, HERPUD2, HOOK3, IRF9, JADE1, KLHDC3, MAD2L1BP, MICAL1, MICAL3, MVP, NDUFA5, NENF, NEURL4, POMK, PTPN1, RGS12, RPL30, SERTAD2, SNX18, SRRT, TCTA, TMEM59L, TNFRSF1B, TTC21B, ZNF134

Column: 41419_2025_7562_MOESM1_ESM.docx-212-ADAL
Genes (30): ABI1, C15orf62, CA9, CASK, E2F4, FAM78A, FMO4, HERPUD2, HOOK3, IRF9, JADE1, MAD2L1BP, MICAL1, MICAL3, MVP, NDUFA5, NENF, NEURL4, POMK, PTPN1, RGS12, RPL30, SERTAD2, SNX18, SRRT, TCTA, TMEM59L, TNFRSF1B, TTC21B, ZNF134

Column: 41419_2025_7562_MOESM1_ESM.docx-213-ENSG00000259780
Genes (30): ATG13, ATP2A1, BBC3, CACNA1A, COPS7B, CRYZL1, CYBRD1, EID2B, FANCG, FBXO44, FKBP5, GEMIN6, GET1, HPS6, HSD17B14, MFSD8, MSTO1, MTO1, NBAS, PDP2, PSMB1, RHOBTB1, SDR39U1, TLX2, TMEM200B, TTC13, TTC36, USP12, VPS35, ZNF341

Column: 41419_2025_7562_MOESM1_ESM.docx-213-RP11-304L19_12
Genes (31): ATG13, ATP2A1, BBC3, CACNA1A, COPS7B, CRYZL1, CYBRD1, EID2B, FANCG, FBXO44, FKBP5, GEMIN6, GET1, HPS6, HSD17B14, MFSD8, MSTO1, MTO1, NBAS, PDP2, PSMB1, RHOBTB1, RNASE4, SDR39U1, TLX2, TMEM200B, TTC13, TTC36, USP12, VPS35, ZNF341

Column: 41419_2025_7562_MOESM1_ESM.docx-214-ENSG00000143258
Genes (27): AGO4, ARHGEF16, C11orf65, CIB1, DNAAF1, ERMP1, LMBRD1, LRP2BP, NTMT1, PDCL, PLEKHG4, RACGAP1, RNF141, SLC25A24, SLIT1, SMC3, SPATA6L, SPIDR, STAG2, SUN1, TADA2A, TMF1, TRAPPC2, TRIM72, ULK1, WNT1, ZNF10

Column: 41419_2025_7562_MOESM1_ESM.docx-214-USP21
Genes (26): AGO4, ARHGEF16, C11orf65, CIB1, DNAAF1, LMBRD1, LRP2BP, NTMT1, PDCL, PLEKHG4, RACGAP1, RNF141, SLC25A24, SLIT1, SMC3, SPATA6L, SPIDR, STAG2, SUN1, TADA2A, TMF1, TRAPPC2, TRIM72, ULK1, WNT1, ZNF10

Column: 41419_2025_7562_MOESM1_ESM.docx-215-ENSG00000149823
Genes (27): ABHD3, APOBR, CA5B, CIDEC, COA3, DPAGT1, ENTPD4, HCFC1R1, HPS3, KCNK7, LLPH, MCM7, MCUR1, NEK2, NUP98, PRR14, PRTFDC1, RASGRP3, SUCO, TGM1, TNIK, TOP1MT, TREH, USB1, USP16, USP38, ZNF621

Column: 41419_2025_7562_MOESM1_ESM.docx-215-VPS51
Genes (28): ABHD3, APOBR, CA5B, CIDEC, COA3, DPAGT1, ENTPD4, HCFC1R1, HPS3, KCNK7, LLPH, MCM7, MCUR1, NEK2, NUP98, PRR14, PRTFDC1, RASGRP3, SHF, SUCO, TGM1, TNIK, TOP1MT, TREH, USB1, USP16, USP38, ZNF621

Column: 41419_2025_7562_MOESM1_ESM.docx-216-ENSG00000171475; 41419_2025_7562_MOESM1_ESM.docx-216-WIPF2
Genes (30): ADAT2, ADM5, ARV1, BDH2, BIRC2, BUB1B, CCDC9B, CFD, CLEC16A, CLGN, CRELD2, ELF1, ERI3, FAXDC2, FEZ1, KCTD3, KIF20A, MYL4, NRN1L, OPN5, PFKP, PPP1R7, SAMD9, SLC39A9, STOML2, TRIM31, UBTD1, UXT, VPS26B, ZMYM6

Column: 41419_2025_7562_MOESM1_ESM.docx-217-ENSG00000237649; 41419_2025_7562_MOESM1_ESM.docx-217-KIFC1
Genes (29): ABHD18, AIP, ANKRD13C, AOPEP, ARID1A, AZI2, BRI3BP, CDC25C, DIXDC1, EEF1AKMT3, EMC10, FGFRL1, ING5, ITGB2, MEF2D, MRM2, MTHFD1, OGA, PARP6, PDE8A, PKP3, RAB10, RRP12, SCAMP5, ST3GAL3, STRIP1, WDR20, ZNF469, ZYG11B

Column: 41419_2025_7562_MOESM1_ESM.docx-218-ENSG00000108786
Genes (38): ADCK5, AP1B1, BANP, BMPR2, CABP4, CARD8, CDK1, CEMP1, CHD3, CHST11, CWC27, DDX23, FXR2, GALK1, GOLGA8M, HSD17B8, KLHL35, KPNA3, LRIG1, MBNL2, MITD1, NIPAL4, PIN4, PLAC9, RASL11A, REEP5, RMDN2, RPRD1A, SCAF11, SEC61G, SLC35C1, SLC71A1, SRSF9, ST3GAL2, TDP1, TINF2, TOMM40, TUBB3

Column: 41419_2025_7562_MOESM1_ESM.docx-218-HSD17B1
Genes (37): AP1B1, BANP, BMPR2, CABP4, CARD8, CDK1, CEMP1, CHD3, CHST11, CWC27, DDX23, FXR2, GALK1, GOLGA8M, HSD17B8, KLHL35, KPNA3, LRIG1, MBNL2, MITD1, NIPAL4, PIN4, PLAC9, RASL11A, REEP5, RMDN2, RPRD1A, SCAF11, SEC61G, SLC35C1, SLC71A1, SRSF9, ST3GAL2, TDP1, TINF2, TOMM40, TUBB3

Column: 41419_2025_7562_MOESM1_ESM.docx-219-ENSG00000103066; 41419_2025_7562_MOESM1_ESM.docx-219-PLA2G15
Genes (33): APOA1, ARHGAP42, CHID1, CHRM4, DYNC1LI1, FKBP8, FOXH1, GALR3, GANC, HECTD2, IL1R2, IL6R, KCNE1, LRR1, LRRC45, LRRCC1, MTA3, NDUFA12, OGFOD1, OR2H2, PHKB, PHOSPHO1, PIGU, POLR2D, R3HDM4, RASSF7, RHBDL1, RHEBL1, RNF5, SSR2, SVBP, TPX2, ZNF496

Column: 41419_2025_7562_MOESM1_ESM.docx-220-ENSG00000205267; 41419_2025_7562_MOESM1_ESM.docx-220-DGAT2L7P
Genes (26): AKNAD1, AP3B2, APOC4, CAT, CATSPER4, CLPTM1, CRY1, DMXL1, GFOD2, GIP, GPATCH1, GTF2A2, KEL, LIPH, MEPCE, MGAT5, NDUFB11, NUP160, PCSK7, PPP1R15B, QTRT1, SERINC3, TBC1D4, TLE6, TMEM232, ZNF423

Column: 41419_2025_7562_MOESM1_ESM.docx-221-ENSG00000165244
Genes (28): CATSPERZ, CTSW, CYP3A7, DNHD1, E2F1, EML4, EXPH5, FUNDC1, GNB2, GRPEL1, IDH3B, IST1, MAP2K2, MIPEP, NUDT8, PGAM2, PIP4P1, PRAP1, RPL4, RTN4RL1, SLC5A5, SUCLG2, SUDS3, SYT12, TEAD3, YWHAG, ZNF614, ZNF701

Column: 41419_2025_7562_MOESM1_ESM.docx-221-ZNF367
Genes (30): CATSPERZ, CTSW, CYP3A7, DNHD1, E2F1, ECSCR, EML4, EXPH5, FUNDC1, GNB2, GRPEL1, IDH3B, IST1, MAP2K2, MIPEP, MRM1, NUDT8, PGAM2, PIP4P1, PRAP1, RPL4, RTN4RL1, SLC5A5, SUCLG2, SUDS3, SYT12, TEAD3, YWHAG, ZNF614, ZNF701

Column: 41419_2025_7562_MOESM1_ESM.docx-222-ENSG00000067221; 41419_2025_7562_MOESM1_ESM.docx-222-STOML1
Genes (32): AFTPH, ATM, ATP11A, B4GALNT1, BEST1, C17orf100, COMMD8, CTSH, DOHH, ECM1, EIF3A, FBXW11, FXYD4, IRS2, JPH2, LRRC20, NEK1, PHYHIP, PNPLA4, PPP1R42, PRKD3, RPS18, SLC39A13, SP140L, TAX1BP1, THRA, UBXN1, VDAC1, WRAP73, ZBTB41, ZNF266, ZNF556

Column: 41419_2025_7562_MOESM1_ESM.docx-223-ENSG00000085998
Genes (29): ACACB, ADAP1, ARHGEF12, ARRDC3, ASIC1, ATP6AP2, CAPN11, DPP7, ENKUR, EXOC3, FAM131C, FEM1B, H2AC6, H3C7, HOXA9, IL16, JOSD2, KRAS, OSGIN2, PLK4, RACK1, RAD17, RTL8C, THOC5, TMEM167A, TMEM218, TUT4, WDR89, ZNF544

Column: 41419_2025_7562_MOESM1_ESM.docx-223-POMGNT1
Genes (30): ACACB, ADAP1, ARHGEF12, ARRDC3, ASIC1, ATP6AP2, CAPN11, DPP7, ENKUR, EXOC3, FAM131C, FEM1B, H2AC6, H3C7, HOXA9, IL16, JOSD2, KRAS, OSGIN2, PANO1, PLK4, RACK1, RAD17, RTL8C, THOC5, TMEM167A, TMEM218, TUT4, WDR89, ZNF544

Column: 41419_2025_7562_MOESM1_ESM.docx-224-ENSG00000277224
Genes (33): ADI1, ALG12, CDK19, DHX8, DNASE1L2, DRAM2, EPB41L1, IQCH, LAT2, LIN7B, MMEL1, NGLY1, PEX39, PGP, PHOSPHO2, PKP4, PML, POFUT1, PRKCG, RER1, RPL3L, SPRY4, TARBP2, TEX19, TGFBRAP1, TNFRSF17, TRIM69, TULP4, U2AF1L4, ZCWPW2, ZNF106, ZNF292, ZNF34

Column: 41419_2025_7562_MOESM1_ESM.docx-224-HIST1H2BF
Genes (33): ADI1, ALG12, CDK19, CFAP206, DHX8, DNASE1L2, DRAM2, EPB41L1, IQCH, LAT2, LIN7B, MMEL1, NGLY1, PEX39, PGP, PHOSPHO2, PKP4, PML, POFUT1, PRKCG, RER1, SPRY4, TARBP2, TEX19, TGFBRAP1, TNFRSF17, TRIM69, TULP4, U2AF1L4, ZCWPW2, ZNF106, ZNF292, ZNF34

Column: 41419_2025_7562_MOESM1_ESM.docx-225-ENSG00000250722
Genes (34): ATPSCKMT, CASP7, CERS1, CRIP2, DAG1, DHRS3, DYNLL1, EEPD1, EIF3D, ELAC2, FAF2, FH, FKBP14, FMNL1, FSCN3, HEYL, KALRN, LRRC74B, MSH2, NICN1, NUP62CL, PCDHGA1, POLK, SIAH2, SKIDA1, SLC46A3, SPEF1, SUGCT, TMEM267, TNFSF10, TOB2, TSR1, VPS8, ZNF546

Column: 41419_2025_7562_MOESM1_ESM.docx-225-SEPP1
Genes (33): ATPSCKMT, CASP7, CERS1, DAG1, DHRS3, DYNLL1, EEPD1, EIF3D, ELAC2, FAF2, FH, FKBP14, FMNL1, FSCN3, HEYL, KALRN, LRRC74B, MSH2, NICN1, NUP62CL, PCDHGA1, POLK, SIAH2, SKIDA1, SLC46A3, SPEF1, SUGCT, TMEM267, TNFSF10, TOB2, TSR1, VPS8, ZNF546

Column: 41419_2025_7562_MOESM1_ESM.docx-226-ENSG00000106268
Genes (29): ACTR2, AHSP, ATL2, C11orf21, CCNK, CDKN2AIP, CXorf58, DHRSX, DKC1, EIF3J, GGH, GLYR1, KIF14, L3MBTL3, LOC124902694, MCMBP, NUP35, PIGT, PPP2CB, PRORP, RGL2, RHEB, SLC25A45, TIPIN, TOR4A, UTP11, ZDHHC4, ZNF445, ZNF507

Column: 41419_2025_7562_MOESM1_ESM.docx-226-NUDT1
Genes (28): ACTR2, AHSP, ATL2, C11orf21, CCNK, CDKN2AIP, CXorf58, DHRSX, DKC1, EIF3J, GGH, GLYR1, KIF14, L3MBTL3, MCMBP, NUP35, PIGT, PPP2CB, PRORP, RGL2, RHEB, SLC25A45, TIPIN, TOR4A, UTP11, ZDHHC4, ZNF445, ZNF507

Column: 41419_2025_7562_MOESM1_ESM.docx-227-ENSG00000068489
Genes (30): ALG10B, ALKAL2, CALM3, CCDC112, CCDC97, CDC73, CSE1L, ESPN, FGF22, FUCA2, GABARAP, HEXIM2, KLHDC8B, KRTCAP2, MOV10, MPC1, NUP43, NYAP1, PIANP, POMT1, PTPRU, RAB24, RNASEH2B, RNF181, RPS6KL1, SEC14L1, SLC39A7, TRNP1, ZCCHC8, ZNF574

Column: 41419_2025_7562_MOESM1_ESM.docx-227-PRR11
Genes (31): ALG10B, ALKAL2, CALM3, CCDC112, CCDC97, CDC73, CSE1L, ESPN, FGF22, FUCA2, GABARAP, HEXIM2, KLHDC8B, KRTCAP2, MOV10, MPC1, NUP43, NYAP1, PIANP, PMS2, POMT1, PTPRU, RAB24, RNASEH2B, RNF181, RPS6KL1, SEC14L1, SLC39A7, TRNP1, ZCCHC8, ZNF574

Column: 41419_2025_7562_MOESM1_ESM.docx-228-ENSG00000242073; 41419_2025_7562_MOESM1_ESM.docx-228-AC006014_7
Genes (29): ADRB2, AMZ2, ASTE1, BSG, CCDC66, CXCL17, DNAI4, FBXO8, FKBP6, GORASP2, HMGN1, HRAS, HSD11B2, HSF5, KCNJ11, KIAA1958, MYOZ1, NDUFB1, PGAP2, PIP4K2B, PODNL1, PPP1R1A, QTMAN, RMC1, RNF149, RPA2, SNX1, TAGLN2, TNF

Column: 41419_2025_7562_MOESM1_ESM.docx-229-ENSG00000108771; 41419_2025_7562_MOESM1_ESM.docx-229-DHX58
Genes (33): AQP5, CDK3, CFAP97D1, COPG1, CTSC, DCHS1, DOLK, DUSP21, FSIP1, GLB1, GPX3, HTRA2, IPO11, JMJD8, KCNJ4, LSM2, MTM1, PLK3, PSRC1, RFWD3, RPF2, RPL35A, SLC18B1, SLC22A15, SMARCB1, SRP54, SUPT3H, TAPBP, TCFL5, TMEM253, TSC22D2, WTAP, ZNF460

Column: 41419_2025_7562_MOESM1_ESM.docx-230-ENSG00000204576
Genes (30): ADIPOR2, ALOX12, APOBEC3G, ARFGEF1, ATOX1, AURKA, BTBD8, C11orf52, CREB3L2, CSTB, CYB5D1, ECPAS, IFNGR1, ITGB4, KCNE3, KNSTRN, MANBA, MYBBP1A, NQO2, PITPNM1, PPM1J, PRPH2, RANBP3, RXYLT1, SCAMP3, SPAG1, TAS1R3, TRNT1, UBE2G2, YAF2

Column: 41419_2025_7562_MOESM1_ESM.docx-230-PRR3
Genes (31): ADIPOR2, ALOX12, APOBEC3G, ARFGEF1, ATOX1, AURKA, BTBD8, C11orf52, CREB3L2, CSTB, CYB5D1, ECPAS, IFNGR1, ITGB4, KCNE3, KNSTRN, MANBA, MYBBP1A, NBL1, NQO2, PITPNM1, PPM1J, PRPH2, RANBP3, RXYLT1, SCAMP3, SPAG1, TAS1R3, TRNT1, UBE2G2, YAF2

Column: 41419_2025_7562_MOESM1_ESM.docx-231-ENSG00000261840; 41419_2025_7562_MOESM1_ESM.docx-231-RP11-146F11_1
Genes (29): ADSL, AEN, BCAP29, C1orf174, CDK15, CEP350, CIDEA, CLSTN1, ENTPD2, FBRSL1, GNAT1, HYCC1, IFITM1, LIN9, MAN2B1, METTL23, MNAT1, MRPL45, MYL6B, NPPB, PLS1, PRKCZ, RBM22, THNSL1, TLCD3A, TOMM22, TP53I3, WDPCP, WDR53

Column: 41419_2025_7562_MOESM1_ESM.docx-232-ENSG00000126749
Genes (32): AKAP17A, AP2A1, ARHGEF39, ARMH4, BRF2, CFAP263, CRELD1, DHPS, DLAT, ENTR1, GOLGA8N, KCTD20, KIAA0232, KLC1, LRRC14B, MLEC, ODR4, PCLAF, POLL, POLR2I, PRPF8, PSMB5, RIPOR1, RPP25, S1PR2, S1PR4, SLC25A22, SNRPD3, SPACA4, TDRD7, UTP3, ZNF746

Column: 41419_2025_7562_MOESM1_ESM.docx-232-EMG1
Genes (31): AKAP17A, AP2A1, ARHGEF39, ARMH4, BRF2, CFAP263, CRELD1, DHPS, DLAT, ENTR1, GOLGA8N, KCTD20, KIAA0232, KLC1, LRRC14B, MLEC, ODR4, PCLAF, POLL, POLR2I, PRPF8, PSMB5, RIPOR1, RPP25, S1PR2, S1PR4, SLC25A22, SNRPD3, SPACA4, TDRD7, ZNF746

Column: 41419_2025_7562_MOESM1_ESM.docx-233-ENSG00000256206; 41419_2025_7562_MOESM1_ESM.docx-233-PSMA1
Genes (35): ACP5, AGA, AREG, CDC45, CENPE, DCAF4, DNLZ, GIN1, GLOD5, GXYLT1, HMGXB4, HNRNPK, HSPA1L, HYAL2, IRF2BP1, KIRREL3, KLK13, OSBPL3, PARL, POU2F1, PRR22, RASSF6, RBM43, SARS2, SLC38A8, SPEN, SRSF1, TLK1, TMEM86A, TSPAN7, UBE2I, YTHDF3, ZCCHC10, ZNF512, ZNF695

Column: 41419_2025_7562_MOESM1_ESM.docx-234-ENSG00000250349
Genes (26): ACTN4, AGL, ARID2, ARMC2, CDC14A, DOT1L, DZANK1, FABP7, FAM180B, FAM234B, KARS1, KCNA2, MARK2, NAGLU, NUDCD3, NUDT7, NUTF2, PPP1R12C, RANBP10, RCSD1, SLC37A4, SPRED1, TAFAZZIN, TLE5, ZFYVE19, ZNF160

Column: 41419_2025_7562_MOESM1_ESM.docx-235-ENSG00000178035
Genes (26): ANKRD36B, ARHGAP19, ARPC4, BFAR, CARD14, CELF1, CEMIP2, CLDN7, COG5, EIF4A1, FCGR2A, IFT81, IPO4, IRF3, KAT2B, LPCAT3, MMADHC, NUTM1, PACRG, PPP1R9B, PTPRM, RGP1, S100A1, SLC19A2, TANGO6, TIGD2

Column: 41419_2025_7562_MOESM1_ESM.docx-235-IMPDH2
Genes (25): ANKRD36B, ARHGAP19, ARPC4, BFAR, CARD14, CELF1, CEMIP2, CLDN7, COG5, EIF4A1, FCGR2A, IFT81, IPO4, IRF3, KAT2B, LPCAT3, MMADHC, NUTM1, PACRG, PPP1R9B, PTPRM, RGP1, S100A1, SLC19A2, TANGO6

Column: 41419_2025_7562_MOESM1_ESM.docx-237-ENSG00000198252
Genes (30): ANKRD42, BTF3, C19orf38, CCDC78, CCDC88A, CLPTM1L, CPEB1, DDX59, DERL2, DUS3L, EML2, KAT14, LMBR1, LTB4R2, MIER1, OPN1SW, PLCG1, PSMA2, RBBP9, RHBDD2, RNF38, RNPEPL1, RPL14, SLC25A6, SMG9, SPPL2B, TSKU, USP20, ZBED1, ZNF540

Column: 41419_2025_7562_MOESM1_ESM.docx-237-STYX
Genes (30): ANKRD42, BTF3, C19orf38, CCDC78, CCDC88A, CLPTM1L, CPEB1, DDX59, DERL2, DUS3L, EML2, LMBR1, LTB4R2, MIER1, OPN1SW, PLCG1, PSMA2, RBBP9, RHBDD2, RNF38, RNPEPL1, RPL14, SLC25A6, SMG9, SPPL2B, TMEM239, TSKU, USP20, ZBED1, ZNF540

Column: 41419_2025_7562_MOESM1_ESM.docx-238-ENSG00000232751
Genes (28): ANO7, C8orf76, CACNA1H, CCNE1, EXOSC8, GHRL, GRB7, HOXA4, ILK, ITGAV, MBD2, MCCC2, NECTIN2, NME1, NSUN2, PAN3, PEBP1, RAB11FIP1, RAB43, REEP4, SFXN3, SLC35A5, SNX29, TAF10, ZGRF1, ZNF81, ZNF843, ZNRF2

Column: 41419_2025_7562_MOESM1_ESM.docx-238-RP11-296O14_1
Genes (27): ANO7, C8orf76, CACNA1H, CCNE1, EXOSC8, GHRL, GRB7, HOXA4, ILK, MBD2, MCCC2, NECTIN2, NME1, NSUN2, PAN3, PEBP1, RAB11FIP1, RAB43, REEP4, SFXN3, SLC35A5, SNX29, TAF10, ZGRF1, ZNF81, ZNF843, ZNRF2

Column: 41419_2025_7562_MOESM1_ESM.docx-239-ENSG00000266261; 41419_2025_7562_MOESM1_ESM.docx-239-RP11-640I15_1
Genes (32): AKT3, CYB561, DMRTC2, EHMT2, GEMIN4, GPR62, KCTD21, KCTD7, KEAP1, MATN2, METTL6, NDE1, NEMP1, NHERF1, NKAPD1, PCNP, PDCD6IP, PIGBOS1, PITPNM3, PRDM12, RFESD, SDS, SLC23A1, STOM, STRBP, SUPT6H, TBCEL, TFCP2, TMEM97, TSPAN13, ZNF552, ZSWIM4

Column: 41419_2025_7562_MOESM1_ESM.docx-240-ENSG00000150995
Genes (30): ACVR2A, AMN1, C21orf91, CCDC188, CEBPB, CHCT1, CIMAP3, COG4, DIDO1, FBXL12, LMNA, LY6G5B, MAPK9, NBPF3, NUDT16, PHOX2A, PRKG2, PSPN, PSTPIP2, RNF166, SELENOH, SLC39A4, SPATA45, SRARP, TIPRL, VGF, ZNF431, ZNF586, ZNF587B, ZNF830

Column: 41419_2025_7562_MOESM1_ESM.docx-240-ITPR1
Genes (30): ACVR2A, AMN1, C21orf91, CEBPB, CHCT1, CIMAP3, COG4, DIDO1, FBXL12, LMNA, LY6G5B, MAPK9, NBPF3, NUDT16, PHOX2A, PRKG2, PSPN, PSTPIP2, RNASE11, RNF166, SELENOH, SLC39A4, SPATA45, SRARP, TIPRL, VGF, ZNF431, ZNF586, ZNF587B, ZNF830

Column: 41419_2025_7562_MOESM1_ESM.docx-241-ENSG00000174844; 41419_2025_7562_MOESM1_ESM.docx-241-DNAH12
Genes (26): ANAPC10, CCNA2, CTDSP1, DUSP14, EIF4EBP3, FAM167A, FBXO17, GPR146, HJV, INSIG2, NELFCD, PEMT, PRMT2IP, PYGL, RNF115, RPS8, RUNDC3A, SCN9A, STK32C, TMEM181, TRAPPC2L, URM1, VCL, WDR62, ZBTB39, ZNF846

Column: 41419_2025_7562_MOESM1_ESM.docx-242-ENSG00000276664
Genes (26): ANGPT2, ARHGEF37, CENPW, CSNK1G2, CTRC, DCK, EIF4B, EXOC6B, GCC1, GNMT, KLHL12, MGAT1, NASP, NDUFS3, NIT1, NLE1, PUS7, RCL1, RNF126, RNF144A, SOD1, TTC38, TUBA1A, UBE3D, YBX2, ZFP36L2

Column: 41419_2025_7562_MOESM1_ESM.docx-242-TUG1_1
Genes (27): ANGPT2, ARHGEF37, CENPW, CSNK1G2, CTRC, DCK, EIF4B, ERICH2, EXOC6B, GCC1, GNMT, KLHL12, MGAT1, NASP, NDUFS3, NIT1, NLE1, PUS7, RCL1, RNF126, RNF144A, SOD1, TTC38, TUBA1A, UBE3D, YBX2, ZFP36L2

Column: 41419_2025_7562_MOESM1_ESM.docx-243-ENSG00000138399; 41419_2025_7562_MOESM1_ESM.docx-243-FASTKD1
Genes (30): ALKBH5, ARL5B, C2orf76, CBY3, CD37, CEP128, CIBAR1, ELL2, EMC6, F2R, FHIP2B, INKA2, KLHL17, LRRIQ3, LUC7L3, MED12L, MICU1, MORF4L1, MYO7A, PANK1, PPOX, PPP1R3B, RB1, REL, SORT1, SRSF5, TNFRSF9, TRIM4, TUBB2A, ZNF83

Column: 41419_2025_7562_MOESM1_ESM.docx-244-ENSG00000270175; 41419_2025_7562_MOESM1_ESM.docx-244-RP11-793H13_11
Genes (31): ADHFE1, ALAS1, ARL1, ATAD3A, C9orf78, CASC3, CCR7, CHP1, CNOT9, COX19, DDX10, EEF2, FGD6, GCK, ITM2C, MAP2K5, MUC20, MYCBP2, NFAM1, PCGF5, PCMT1, PQBP1, PRR13, PSMC2, PTPN9, RAP1GDS1, RINT1, ST20-MTHFS, TASP1, THG1L, TMEM39A

Column: 41419_2025_7562_MOESM1_ESM.docx-247-ENSG00000235296
Genes (32): ADAM19, ASH1L, ATP5IF1, CANX, CASKIN1, CEP89, CHD1L, DNMT3B, DVL3, FOSL2, FRG1, GSTM3, HACD2, INAFM2, LARP4, MARCKS, MUC1, NCK1, PDE6G, POC5, SLC25A4, SLC9B2, SMPD3, SOX12, SYT5, TMEM160, TMEM79, TUBA4B, UBAC2, UBE4B, ZCCHC17, ZHX1-C8orf76

Column: 41419_2025_7562_MOESM1_ESM.docx-247-AC137723_5
Genes (31): ADAM19, ASH1L, ATP5IF1, CANX, CASKIN1, CEP89, CHD1L, DVL3, FOSL2, FRG1, GSTM3, HACD2, INAFM2, LARP4, MARCKS, MUC1, NCK1, PDE6G, POC5, SLC25A4, SLC9B2, SMPD3, SOX12, SYT5, TMEM160, TMEM79, TUBA4B, UBAC2, UBE4B, ZCCHC17, ZHX1-C8orf76

Column: 41419_2025_7562_MOESM1_ESM.docx-248-ENSG00000274251
Genes (36): ARAP3, ATP5ME, ATP8B3, C2CD2L, C4BPB, CBX5, CEP112, CNPY3, CTNNAL1, CUL5, D2HGDH, ELOVL3, FADS1, FOXN1, GPR19, KRABD3, LRRC51, MIB1, MTHFR, NPW, PAICS, PLA2G4E, PPIF, PRR18, PYCR1, RPS13, RSPH3, SART1, SGSH, SIK3, SLC25A3, STX18, TMEM114, VAPB, WDR59, WDR74

Column: 41419_2025_7562_MOESM1_ESM.docx-248-CTC-
Genes (36): ARAP3, ATP5ME, ATP8B3, C2CD2L, C4BPB, CBX5, CEP112, CNPY3, CTNNAL1, CUL5, D2HGDH, ELOVL3, FADS1, FOXN1, GPR19, KRABD3, LRTOMT, MIB1, MTHFR, NPW, PAICS, PLA2G4E, PPIF, PRR18, PYCR1, RPS13, RSPH3, SART1, SGSH, SIK3, SLC25A3, STX18, TMEM114, VAPB, WDR59, WDR74

Column: 41419_2025_7562_MOESM1_ESM.docx-249-ENSG00000202441; 41419_2025_7562_MOESM1_ESM.docx-249-RNY4P10
Genes (27): ADAMTS3, ADD1, AVP, BCL6B, DNM2, DRC10, ERICH1, FLCN, GPATCH3, HDGF, INTS3, IRF2BPL, KGD4, LARGE2, LRRC3C, MED4, NDUFC1, PKN2, PTK2, RHBDD1, RPE, SECTM1, SETDB2, TOR1A, TUBGCP3, VPS37A, ZNF398

Column: 41419_2025_7562_MOESM1_ESM.docx-250-ENSG00000135597; 41419_2025_7562_MOESM1_ESM.docx-250-REPS1
Genes (31): AMD1, BAK1, CFAP68, CGREF1, COX17, COX6B1, DCAF1, EPOP, EPS8L3, FBXO11, H2AC8, HMX3, KRT18, LEAP2, MAP4, MMP11, MTRR, OTUD7B, PCDH9, PHF19, PIH1D1, POU3F1, R3HCC1L, SUPT5H, SUV39H2, TOR1B, TRMT61B, WAPL, ZBED11, ZBTB4, ZNF683

Column: 41419_2025_7562_MOESM1_ESM.docx-251-ENSG00000223086; 41419_2025_7562_MOESM1_ESM.docx-251-RNA5SP155
Genes (31): AFMID, AMER1, BABAM1, BLTP2, CDC27, CLEC2D, COX10, CPNE5, GCNT1, IGHMBP2, KYAT1, LXN, NUMA1, NUPR2, OSCAR, PAF1, PLEKHJ1, RAB21, RBMX, RNF10, RNF214, RPS6, SACK1C, SAT2, SH3BP5L, SP110, STXBP6, TBC1D22B, TIGD1, TMX3, ZBTB32
